Source: Rummagene, which extracts columns of genes from supplementary tables. Genes are given as human symbols even where the study used another organism, and not in the table's order.

Genes (40): MYD88, TP53, BRAF, SPOP, ERBB3, CDKN2A, PPP2R1A, RAF1, GNAS, KMT2C, FGFR2, CD79B, FGFR3, IDH1, APC, VHL, EGFR, ERCC2, CTNNB1, SMAD4, HRAS, PTEN, KRAS, H3-3A, GATA3, FBXW7, TGFBR2, CDH1, NFE2L2, ERBB2, TERT, PAX3, NRAS, PIK3CA, RUNX1, AKT1, NRG1, STK11, IDH2, FUS
Column: NIHMS2086096-supplement-1.xlsx-Table_S1-Table_S1_Genes_and_regions_interrogated_by_the_targeted_mutation_panel_assuming_75bp_amplicon_size_Genomic_coordinates_are_based_on_hg19

Paper: PMC12354160
